Source: Rummagene, which extracts columns of genes from supplementary tables. Genes are given as human symbols even where the study used another organism, and not in the table's order.

Genes (383): ACSL1 ACSM1 ACVRL1 ADAMTS1 ADCY4 ADGRD1 ADGRF5 ADGRG7 ADIPOR2 AFAP1L1 AK4 AKAP4 ALDH3B1 AMPH ANGPT2 ANO4 ANOS1 ANXA5 APH1B APLNR APOLD1 ARAP3 ARHGAP28 ARHGAP31 ARHGAP8 ARHGEF15 ARHGEF6 ATAT1 ATP1B1 ATP9A B3GNT5 BACH2 BAMBI BCAR3 BCL6B BDH1 BDKRB2 BHLHE22 BMPR1B BOC C1QTNF9 C2CD4B CA3 CACNG1 CADM2 CALCRL CAMK1D CC2D2A CCDC80 CCL16 CCL26 CCM2L CCR8 CD200 CD36 CD93 CDC42EP3 CDH11 CDH13 CDH5 CDH6 CDON CDR2 CFAP70 CFI CH25H CHD3 CHODL CHST15 CLCN4 CLDN11 CLEC14A CLIP2 CNN3 CNTN4 COL15A1 COL26A1 COL7A1 CORO2B CRACR2A CRPPA CSRP2 CTSH CXCR2 CYRIA CYTH3 DAGLA DBN1 DDX4 DEGS1 DEPTOR DLK2 DLL4 DNASE1L3 DNM3 DOCK5 DPP4 DRAM1 DRC1 DRD1 DSEL DUOX1 ECSCR EDAR EFEMP1 EID1 EIF4E3 ELK3 ELOVL7 ENPP2 EPHB2 ERG EXD3 EYA1 F8 FAM107A FAM110B FBP1 FBXO2 FGL1 FLI1 FLRT1 FMO4 FNIP2 FOXA3 FST FUT1 FUT7 FYN FZD4 GABBR2 GASK1B GATA6 GCA GCFC2 GCNT1 GLI1 GNB4 GOLM1 GPC3 GPC4 GPR176 GSDMD HADH HAL HCAR1 HCN2 HEXB HIVEP3 HMGCL HMGCS2 HMGN2 HOXD3 HPN HRH1 HRH2 IFITM5 IGFBP2 IGFBP6 IGSF6 IKZF2 IL10 IL17D IL17RE IL33 IL7 INCA1 IRAG2 ISYNA1 ITGA5 ITIH4 ITPRID1 JDP2 KBTBD11 KCNH1 KCNJ2 KCNS3 KLF1 KRT7 LAYN LDB2 LIPC LMNTD1 LMO2 LOXL3 LRIG3 LRP4 LRRC66 LRRC8B LSP1 LTBP1 LURAP1 LYN MAGI3 MAN1A1 MAP3K13 MAP9 MAPK12 MAPK8IP2 MC4R MCF2L MCTP2 MEOX1 MFSD2B MID1 MISP MLPH MMP9 MS4A8 MTSS1 MUSTN1 MYRIP NAALAD2 NAALADL2 NECAB3 NEURL1 NFASC NMI NOL3 NOS3 NOSTRIN NOVA1 NOVA2 NOX1 NPR1 NPY1R NR1I3 NRIP2 NRP1 NRROS NTF3 NTM NTN3 NXN NXPH1 OAT OLFML2A PABPC5 PAQR8 PCSK5 PDE9A PDGFB PDGFC PDGFRL PDK3 PDYN PEAR1 PECAM1 PGBD1 PHACTR2 PHF11 PITPNC1 PKD1 PLA2G2F PLA2G6 PLAGL1 PLCD4 PLEKHA2 PLSCR4 PLXDC2 PNPLA7 POLD4 POLE4 PON3 PPM1L PPP1R16B PPP1R3G PRDM16 PRND PROX1 PRRX1 PTGDR2 PTPRD RAPGEF3 RASD1 RASGRP3 REEP5 RGN RHBDL3 ROBO4 ROM1 RPH3AL RSPO3 S1PR1 SACS SCN3B SCN9A SELENON SEMA3A SEMA3D SEPTIN4 SERPINB1 SERTM1 SH2B3 SH2D3C SH3BGRL SH3RF3 SHTN1 SIGLEC11 SLC10A1 SLC15A1 SLC17A9 SLC1A3 SLC25A30 SLC26A1 SLC2A3 SLC52A3 SLC6A14 SLC6A15 SLC6A20 SLC6A6 SLC9A3 SMO SMPDL3A SMS SNED1 SNN SNX25 SOX17 SPAG6 SPRY3 SPRY4 SRGAP2 SRI SRMS SSC4D ST8SIA4 STARD8 STC1 STX19 STXBP1 SULF2 SUOX SUSD1 TAL1 TDRD9 TDRKH TENM4 TFAP2C TFPI2 TGM2 THSD4 TIE1 TIMP4 TLL1 TLR9 TMEM108 TMEM150C TMEM17 TMEM178A TMEM184A TMEM235 TMEM253 TMEM71 TMSB10 TNFRSF11A TNFRSF19 TNNT1 TP53I3 TP73 TRAFD1 TRIM38 TSC22D3 TSPAN12 TUB TXK USP13 VANGL2 VWC2 VWF WIF1 WNT7A WNT9B ZBTB46 ZC3HAV1L ZEB2 ZIC2 ZNF268 ZNF496 ZNF512B ZNF521 ZNF532 ZNF618
Column: EMI-23-6557-s001.xlsx-yellow222-File_S1_genes_in_yellow_WGCNA_module_and_their_functions
Caption: related to ‘cell’, ‘cellular processes’, ‘binding’ and ‘biological regulation’ (Supporting Information Fig. S6, File **S1**)  File S1. genes in yellow WGCNA module and their functions  Click here for additional data file

Paper: PMC9292864
